Paper: PMC8202011 (part 5 of 6)
Gene lists read by software from the paper's tables and supplementary files (Rummagene). Names were converted to human gene symbols, whatever the organism studied; row order is not kept.

Column: DataSheet_6.xls-Peri-gene_id
Caption: Click here for additional data file
Genes (1640): A1CF A4GALT AAMDC AAMP ABCC9 ABCF1 ABHD14B ABI1 ABI2 ACAA1 ACAA2 ACADVL ACBD3 ACO2 ACOX1 ACSL3 ACSL4 ACSM2B ACSM3 ACTG1 ACTN1 ACTR10 ACTR3 ADAMTS1 ADD1 ADGRG1 ADI1 ADIRF ADSS2 AEBP2 AFDN AGGF1 AGMAT AHCTF1 AK1 AK4 AKAP11 AKAP12 AKR1B1 AKR1C1 AKR7A2 ALDH1A1 ALDH2 ALDH3A2 ALDH4A1 ALDH6A1 ALDOB ALG5 ALPL ANK3 ANKFY1 ANKRD10 ANKRD12 ANKRD26 ANKS1A ANO6 ANP32A ANP32E ANTKMT ANXA1 AOPEP AP2B1 AP3D1 APEX1 APLP2 APOBEC3C APOE APOOL APPL1 AQP2 AQP3 ARB2A ARF6 ARHGAP10 ARHGAP29 ARHGAP35 ARHGAP42 ARHGAP5 ARHGDIB ARID4A ARID4B ARL1 ARL8A ARLN ARPC1B ARPP19 ASAH1 ASH1L ASNSD1 ASS1 ATE1 ATF4 ATG4B ATP1A1 ATP1A2 ATP5F1A ATP5F1B ATP5MC2 ATP5MC3 ATP5ME ATP5MG ATP5MJ ATP5MK ATP5PO ATP6AP1 ATP6V0D1 ATP6V0E1 ATP6V1D ATRX ATXN7L3B AUP1 B2M BABAM1 BABAM2 BACE2 BAG1 BAZ2A BAZ2B BBLN BBOX1 BBX BCAM BCAP29 BCAP31 BCAS3 BCL6 BCLAF1P2 BEX2 BFAR BGN BHMT BHMT2 BICC1 BIRC3 BKGD BLCAP BLOC1S1 BLTP1 BLVRB BMS1 BOD1 BOLA3 BPNT1 BRD2 BRD4 BRD7 BRI3 BRI3BP BRK1 BROX BRWD1 BTAF1 BTC BTG1 BUB3 BUD31 BZW2 C11orf96 C14orf119 C15orf40 C1R C22orf39 CA12 CA2 CABIN1 CALM2 CALM3 CAMTA1 CAP1 CAPZA1 CARD19 CARHSP1 CASC3 CASQ2 CAT CAV1 CAVIN2 CAVIN3 CBX4 CCDC102B CCDC146 CCDC160 CCDC167 CCDC174 CCDC186 CCDC198 CCDC47 CCDC50 CCDC80 CCDC85B CCDC90B CCL2 CCN2 CCND2 CCNI CCT3 CCT7 CCT8 CD24 CD302 CD46 CD47 CD59 CD74 CD82 CD99 CDC16 CDC37 CDC37L1 CDH6 CDK2AP2 CDKN1C CDKN2AIP CDV3 CELF1 CENPC CEP104 CEP350 CEP57 CEP68 CEP89 CEP95 CES2 CFAP298 CFDP1 CFL1 CGGBP1 CH25H CHCHD1 CHCHD10 CHCHD3 CHCHD7 CHD2 CHD4 CHMP1B CHMP4C CHMP5 CHTOP CIB1 CILK1 CIRBP CIRSR CISD3 CITED2 CKB CKLF CLCN5 CLDN4 CLIC1 CLIP1 CLMN CLOCK CLPP CLU CLUH CLYBL CMBL CMTM3 CMTM6 CNBP CNIH1 CNN3 CNOT4 CNPY2 CNRIP1 COA5 COL14A1 COL1A2 COL3A1 COL6A1 COL6A2 COMMD2 COMMD3 COMMD6 COMT COPS2 COPS9 COQ10B COQ4 COX11 COX14 COX16 COX17 COX19 COX4I1 COX6A2 COX6C COX7B COXFA4L2 CPE CPEB4 CPM CPNE3 CPT2 CRBN CRCP CREB3 CREG1 CREM CRNKL1 CRYZL1 CS CSNK1D CSRP2 CSTF1 CTDNEP1 CTDSP1 CTNNB1 CTSC CTSD CTSF CTSH CTSO CUBN CUEDC2 CUL5 CWC22 CXCL1 CXCL14 CXCL2 CXXC5 CYB5A CYB5D2 CYB5R3 CYBA CYC1 CYCS CYP4A11 CYP51A1 CYS1 DAAM1 DAAM2 DAB2 DAD1 DAZAP2 DBT DCAF5 DCN DCP1A DCTD DCXR DDA1 DDAH1 DDAH2 DDC DDIT4 DDX10 DDX18 DDX21 DDX24 DDX3X DDX3Y DDX5 DECR1 DEFB1 DEGS1 DEK DESI2 DHRS4 DHRS4L2 DHRS7 DHRS7B DHTKD1 DHX16 DIAPH1 DKK3 DNAJA2 DNAJC19 DNAJC3 DNPH1 DSTN DUSP1 DYNC1H1 DYNC1I2 DYNC2I1 DYNC2LI1 DYNLL1 DZIP3 EBAG9 EBNA1BP2 EDF1 EDNRA EDNRB EEA1 EEF2 EFCAB14 EGF EGR2 EHD2 EHHADH EI24 EID1 EIF1 EIF1AX EIF2AK4 EIF2S2 EIF3A EIF3F EIF3G EIF3M EIF4B EIF4E EIF4H EIF5B ELF1 EMC10 EMC3 EMC4 EMC8 EMD EMP1 EMP3 EMSY EMX2 ENDOD1 ENG ENO2 ENOSF1 ENPP6 ENTPD5 ENY2 EPB41L1 EPB41L2 EPB41L3 EPC1 EPCAM EPHB6 EPHX1 EPHX2 EPRS1 ERBIN ERRFI1 ESAM ESD ESF1 ETFA ETFB ETS1 ETV1 EVA1B EWSR1 EXOC5 EXOSC10 EZR FABP1 FABP3 FABP4 FAF2 FAM111A FAM114A1 FAM120AOS FAM13B FAM162A FAM162B FAM174A FAM174C FAM3C FAM50A FAU FBL FBLIM1 FBP1 FBXL4 FBXO32 FER FERMT2 FEZ2 FGD4 FHL1 FHL2 FHL5 FIBP FILIP1 FILIP1L FIP1L1 FKBP1A FKBP5 FKBP8 FLRT3 FMC1 FMR1 FN1 FOLR1 FOS FOSB FOXC1 FOXP1 FOXP4 FOXS1 FRMD3 FRY FTL FUNDC2 FUS FXYD2 FXYD4 FXYD5 GALM GALNT11 GATAD2A GATAD2B GATM GBP3 GCLM GDF15 GET1 GET3 GGH GGNBP2 GGTA1 GIGYF2 GINM1 GJA4 GJC1 GLG1 GLIPR1 GLRX2 GLRX5 GLUD1 GLUL GLYAT GNA11 GNAI1 GNAI2 GNAS GNB2 GNB5 GNG11 GNG12 GNG5 GNL3 GOLGA7 GOLPH3 GON7 GPAA1 GPATCH8 GPI GPN3 GPS1 GPX3 GPX8 GRB2 GRHPR GRINA GRSF1 GSN GSTA1 GSTK1 GSTM3 GSTO1 GTF2I GUK1 H1-0 H1-10 H1-2 H2AC6 H2AZ1 H2AZ2 H2BC21 H3-3A H4C3 HACD2 HACD3 HADH HAGH HAO2 HAT1 HCFC1R1 HDAC2 HDIP1 HDLBP HEBP2 HERC2 HGF HIBADH HIF1A HIGD1A HIGD1B HIKESHI HINT1 HIPK2 HLA-A HLA-B HLA-C HLA-DPA1 HLA-DPB1 HLA-DQB1 HLA-DRA HLA-DRB1 HLA-DRB5 HMGN3 HNMT HNRNPA0 HNRNPAB HNRNPD HNRNPDL HNRNPK HNRNPM HOOK1 HOOK3 HOPX HOXC9 HPD HPF1 HPRT1 HSBP1L1 HSD17B12 HSDL2 HSPA1A HSPA1B HSPA2 HSPA4 HSPB2 HSPD1 HTRA1 ICAM1 ID1 ID2 ID3 IDH1 IDH3G IER2 IER3 IER3IP1 IFI16 IFI27 IFI27L1 IFI44L IFI6 IFIT2 IFIT3 IFITM2 IFITM3 IFT20 IFT38 IFT54 IFT57 IFT81 IGF1R IGF2R IGFBP2 IGFBP4 IGFBP6 IGFBP7 IKBIP IL32 IL6ST ILK IMMT IMPACT INAFM1 ING4 INIP INPP4B INSIG1 INTS10 INTS13 IP6K2 ISLR ISOC2 IST1 ISYNA1 ITGA1 ITGA4 ITGA7 ITGA8 ITGB8 ITIH5 ITM2C ITPR2 ITSN2 IWS1 JAG1 JAK1 JMJD1C JOSD2 JPT1 JUN KANSL1L KAT6A KCNAB1 KCNJ15 KCTD12 KCTD20 KDSR KEAP1 KGD4 KIAA0040 KIAA0232 KIAA1143 KIAA1191 KIF13A KIF13B KIF1B KIF3A KL KLF10 KLF2 KLF4 KLHL23 KMT2A KMT2C KMT2E KNG1 KPNA5 KPNA6 KRAS KRCC1 KRR1 KRT10 KRT18 KRT19 KRT7 LACTB LAGE3 LAMTOR3 LAPTM4B LARP7 LARS1 LBH LDAF1 LDHA LDHB LDOC1 LENG1 LEPROT LGALS1 LGALS2 LGALS3 LGI4 LHFPL6 LIMA1 LIMCH1 LIN7A LITAF LLPH LMBRD1 LMOD1 LPAR6 LPP LRMDA LRP2 LRRC58 LRRC75A LRRCC1 LRRFIP1 LSM2 LTN1 LUC7L LUC7L3 LY6E LYRM1 M6PR MACC1 MACO1 MACROH2A1 MAF MAFB MAGED1 MAGI3 MAGT1 MAP1A MAP1B MAP2 MAP3K13 MAP7D1 MAP7D3 MAP9 MAPKAP1 MARCKS MARF1 MAT2B MAX MBD4 MBNL1 MBTPS1 MCCC2 MCEE MCRIP1 MCTS1 MDM2 MEAF6 MED13 MED19 MED29 MEF2A MEF2C MEF2D MEIS2 METTL5 MFAP4 MFGE8 MGLL MGP MGST2 MIA3 MICOS13 MICU3 MIEN1 MIF MIF4GD MIMS2 MIOX MLEC MLF2 MLH3 MLLT3 MMP7 MNAT1 MOCS2 MON1B MORF4L1 MORF4L2 MPDZ MPHOSPH10 MPHOSPH6 MPP1 MPRIP MPV17 MRGPRF MRPL10 MRPL11 MRPL13 MRPL14 MRPL16 MRPL23 MRPL24 MRPL28 MRPL33 MRPL50 MRPL51 MRPL52 MRPS11 MRPS12 MRPS15 MRPS23 MRPS6 MSL1 MSRB1 MT-ATP6 MT-ATP8 MT-CO2 MT-CO3 MT-CYB MT-ND1 MT-ND2 MT-ND3 MT-ND4 MT-ND4L MT-ND5 MT-ND6 MT1E MT1F MT1G MT1H MT1M MT1X MT2A MTDH MTF2 MTHFD1 MTIF2 MTIF3 MTLN MTRFR MTSS1 MUC1 MUS81 MXI1 MYC MYDGF MYEF2 MYH10 MYH11 MYL12B MYL6B MYO1C MYO9A MYOCD MZT2A N4BP2L2 NAA50 NAA60 NABP2 NACA NAE1 NAMPT NAP1L1 NAPG NAPSA NAT10 NAXE NBEAL1 NBN NCBP2 NCK2 NCKAP1 NCOA7 NCSTN NDN NDRG1 NDUFA10 NDUFA3 NDUFA5 NDUFA6 NDUFA8 NDUFA9 NDUFAF3 NDUFB10 NDUFB6 NDUFS2 NDUFS4 NDUFS6 NDUFS7 NDUFS8 NDUFV3 NECTIN3 NEDD8 NELFE NEMF NENF NES NF1 NFE2L1 NFE2L2 NFKBIA NFKBIZ NGF NHERF1 NIBAN1 NIFK NIPBL NME5 NMRK2 NNMT NOL7 NOP10 NOP58 NOSTRIN NOTCH3 NPEPPS NPIPA1 NPM1 NPNT NR2F1 NR2F2 NR3C1 NRDE2 NREP NRGN NSD3 NSL1 NSMCE1 NT5C3B NUB1 NUDT3 NUDT5 NUFIP2 NUMA1 NUPR1 NUS1 OARD1 OAZ2 ODC1 OFD1 OGDHL OGFOD1 OGG1 OR51E1 ORMDL2 OSER1 OSTC OXR1 P4HA1 P4HB PABPC1 PAFAH1B2 PAIP1 PAIP2 PAK1 PAK1IP1 PAK2 PALLD PAM PAPPA PARK7 PARM1 PARP1 PARP14 PARVA PAWR PAX8 PBLD PCBD1 PCMT1 PCMTD1 PDCD10 PDCD4 PDCD6 PDE3A PDE5A PDGFRB PDIA6 PDLIM1 PDLIM5 PDZK1IP1 PEA15 PEF1 PELO PEPD PFDN4 PFDN5 PFN1 PGF PGPEP1 PGRMC2 PHAX PHLDA1 PHLDA2 PHYH PIGK PIGT PIK3C2A PINK1 PIP4K2A PIP4P2 PIP5K1B PIPOX PKD2 PKHD1 PKN2 PLAC9 PLEKHA2 PLEKHA4 PLEKHA8 PLIN2 PLN PLP2 PLPP1 PLPP3 PLS3 PLSCR1 PLXDC1 PLXDC2 PM20D2 PMP22 PMVK PNKD PNN POLE3 POLR2C POLR2E POLR2F POLR2I PON2 POSTN PPA1 PPFIBP1 PPFIBP2 PPIA PPIB PPIC PPID PPIE PPIP5K2 PPP1CB PPP1R12B PPP1R15A PPP2CB PPP2R3A PPP2R5E PPP4C PPP4R2 PPP6C PRDM2 PRDX4 PRELID1 PRELP PRKAR1A PRKAR2A PRKDC PRKG1 PRPF38B PRR13 PRRC2B PRXL2A PRXL2C PSAP PSENEN PSIP1 PSMA1 PSMA2 PSMB4 PSMB6 PSMB8 PSMB9 PSMC1 PSMC5 PSMC6 PSMD4 PSMD6 PSMD7 PSME1 PSMF1 PTEN PTH1R PTMA PTMS PTP4A2 PTPN12 PTPRK PTRHD1 PTTG1IP PUF60 PUS7L PVALB PYURF QDPR QKI R3HDM2 RAB10 RAB11A RAB1A RAB29 RAB31 RAB5C RAB7A RABAC1 RABEP1 RAC1 RAD21 RAD23A RALGAPA1 RANBP3L RAPGEF5 RARRES2 RASGRP2 RASL12 RASSF3 RASSF4 RASSF6 RBBP6 RBFOX2 RBM17 RBM22 RBM25 RBM26 RBM39 RBM42 RBMS1 RBMX RBMX2 RBP5 RC3H1 RCAN1 RCN2 RCSD1 RDH11 REEP5 REST REV1 REV3L RGCC RGS16 RGS3 RGS4 RGS5 RHCG RHOA RHOC RHOT1 RIC8B RIDA RNASE1 RND3 RNF167 RNF24 RNF44 RNH1 RNMT RO60 RPAIN RPL11 RPL12 RPL15 RPL18 RPL23 RPL26 RPL28 RPL32 RPL34 RPL35A RPL36AL RPL37 RPL38 RPL39 RPL4 RPL41 RPL7L1 RPLP1 RPLP2 RPN2 RPS10 RPS12 RPS13 RPS14 RPS15 RPS15A RPS18 RPS19 RPS20 RPS21 RPS23 RPS24 RPS25 RPS27 RPS27A RPS27L RPS29 RPS3 RPS4Y1 RPS5 RPS6KA5 RPS7 RPS9 RPSA RRAD RRAGB RRAS RRBP1 RRP15 RSBN1 RSBN1L RSF1 RSL24D1 RSRC1 RSRC2 RSRP1 RSU1 RTCB RTL8A RTN4 RWDD4 S100A11 S100A16 S100A4 S100A6 S1PR3 SARAF SASH1 SAT1 SAT2 SAYSD1 SBNO1 SCAMP1 SCFD1 SCIN SCN3A SCO1 SCOC SCPEP1 SCRN1 SCRN2 SCYL2 SDCBP SDCCAG8 SDF2 SDF2L1 SDF4 SDHB SEC11C SEC14L1 SEC31A SEC61B SEC63 SECISBP2L SEL1L SELENOF SELENOH SENP5 SEPHS2 SERF2 SERINC1 SERINC3 SERP1 SERPINA1 SERPINB6 SERPINE2 SERPING1 SESN3 SETX SF3A1 SF3B4 SF3B5 SFRP1 SFSWAP SFT2D2 SGK1 SGMS1 SH3BGRL SH3BGRL3 SH3KBP1 SHOC2 SLC12A1 SLC13A2 SLC13A3 SLC14A1 SLC16A9 SLC22A12 SLC25A1 SLC25A24 SLC25A5 SLC26A7 SLC2A3 SLC31A1 SLC35A3 SLC35B1 SLC38A1 SLC38A11 SLC38A2 SLC39A1 SLC39A4 SLC3A1 SLC3A2 SLC43A2 SLC4A4 SLC6A19 SLCO3A1 SLFN5 SLIRP SLIT3 SLK SLPI SMAD5 SMAD9 SMARCA2 SMARCA5 SMARCC2 SMC4 SMDT1 SMIM14 SMIM29 SMIM3 SMIM32 SMIM7 SNRK SNRNP200 SNRNP27 SNRPB SNRPD1 SNRPF SNRPN SNX3 SNX7 SNX9 SOCS2 SOCS3 SORBS2 SORBS3 SOX6 SP100 SPAG9 SPARC SPARCL1 SPINT2 SPTBN1 SPTLC2 SPTSSA SQSTM1 SREK1 SRI SRL SRP19 SRPK2 SRPRA SRRM1 SRSF10 SRSF11 SRSF4 SRSF7 SSB SSBP3 SSBP4 SSTR2 ST3GAL1 STAT1 STAT3 STAU2 STC1 STIM2 STING1 STK25 STK4 STOM STOML2 STRAP STT3B STX2 STX7 STXBP3 SUCLA2 SUCLG1 SUCLG2 SUMO3 SUPT16H SUPT6H SUSD3 SYF2 SYNE2 SYNM SYPL1 SZRD1 TAB2 TACSTD2 TAF13 TAF1B TAF2 TAF7 TAF9 TAGLN2 TALDO1 TAOK1 TAOK3 TAPBP TARS1 TAX1BP1 TBC1D1 TBL1X TCEAL1 TCEAL3 TCEAL8 TCERG1 TCF4 TCIM TCTA TDP2 TECR TESC TGFBI TGOLN2 THAP11 THOC2 THOC7 THRAP3 THSD7A THUMPD1 THYN1 TIAL1 TIMCC TIMM10 TIMP1 TIMP2 TIPRL TJP1 TLE4 TLE5 TM2D3 TM4SF1 TM7SF3 TM9SF2 TMA7 TMCO1 TMED10 TMED2 TMED3 TMED5 TMEM106A TMEM106B TMEM107 TMEM120A TMEM141 TMEM14A TMEM176A TMEM179B TMEM18 TMEM208 TMEM213 TMEM219 TMEM242 TMEM47 TMEM50A TMEM50B TMEM52B TMEM87A TMEM9 TMF1 TMOD3 TMPO TMSB10 TMSB4X TMT1A TMX4 TNFRSF12A TNFRSF1A TNS1 TNS2 TOGARAM1 TOMM70 TPD52L2 TPI1 TPM2 TPM3 TPM4 TPP2 TPPP3 TPR TPRKB TPT1 TRA2B TRAK2 TRAPPC1 TRAPPC2L TRAPPC4 TRAPPC6A TRIM6 TRIP12 TRMT10C TRMT6 TSC22D1 TSPAN1 TSPAN3 TSPAN31 TSPO TSPYL4 TTC3 TTC9C TUBA1B TUBA1C TUBB TUBB4B TUG1 TUSC3 TWSG1 TXNDC12 TXNDC9 TXNL4A UACA UBA2 UBA52 UBALD1 UBE2B UBE2E2 UBE2L6 UBE2Z UBL3 UBL5 UBQLN1 UBTF UBXN1 UBXN2A UFC1 UFSP2 UGT2B7 UMOD UPF3A UQCC2 UQCR10 UQCRC1 UQCRC2 UQCRFS1 UQCRQ URI1 USF2 USP10 USP27X USP33 USP53 UTP23 UTP3 UTRN UVRAG VAMP5 VAMP8 VAPA VASN VCF1 VCF2 VCL VCP VDAC2 VDAC3 VEZF1 VIM VIRMA VKORC1 VPS13A VPS13C VPS35 VPS37A VPS4B VSIR VTA1 VWA8 WBP2 WDR43 WDR70 WDR83OS WFDC2 WNK1 WWC2 WWTR1 XRCC1 XRN2 YBX3 YEATS4 YIPF6 YLPM1 YME1L1 YPEL5 YWHAG ZBED5 ZC2HC1A ZC3H15 ZCCHC10 ZCCHC17 ZCCHC7 ZCRB1 ZDHHC17 ZDHHC4 ZEB1 ZEB2 ZFAND2A ZFHX3 ZFP36 ZFP36L1 ZFR ZHX1 ZMAT2 ZNF148 ZNF292 ZNF32 ZNF37A ZNF415 ZNF639 ZNF664 ZNF706 ZNF91 ZNHIT3 ZNRD2 ZSWIM7

Column: DataSheet_6.xls-PT-gene_id
Caption: Click here for additional data file
Genes (507): ABAT ABCB1 ACAA1 ACAA2 ACADM ACADSB ACAT1 ACMSD ACSM2A ACTG1 ACY3 ADAMTS1 ADGRG1 ADH6 ADI1 AFMID AFP AGMAT AGXT AGXT2 AK4 AKAP12 AKR1A1 AKR1B1 AKR1C1 AKR7A3 ALB ALDH1L1 ALDH2 ALDH6A1 ALDOB ANXA1 ANXA2 ANXA3 ANXA4 ANXA5 APOM APP AQP1 ARF4 ARHGAP29 ARL5B ARL6IP5 ASPDH ASS1 ATF3 ATP1A1 ATRX AZGP1 B2M BAZ1A BAZ2B BBOX1 BDH2 BHLHE40 BHMT2 BIRC3 BKGD BPHL BPI BRD2 BSG BTG1 BTG2 C12orf75 C3 CA12 CALM1 CALR CAPG CAT CAV2 CCDC146 CCL2 CCL20 CCN1 CCN2 CCNL1 CD151 CD24 CD63 CD74 CD83 CD99 CDH6 CDKN1A CEBPB CEBPD CES2 CFL1 CHD1 CHD4 CHDH CISD3 CITED2 CKS2 CLDN1 CLDN3 CLDN4 CLDN7 CLIC1 CLK1 CLSTN2 CLU CMBL COL4A1 COL4A2 CPM CRYL1 CRYM CSTB CTSB CTSC CTSD CTXN3 CUBN CXCL1 CXCL12 CXCL14 CXCL2 CXCL3 CXCL6 CXCL8 CYB5A CYBA CYFIP2 CYP17A1 CYP4A11 CYP4A22 DAO DCDC2 DCXR DDC DDIT3 DDT DDX3Y DDX5 DEFB1 DHRS4 DHRS4L2 DHTKD1 DNAJA1 DNAJB1 DNAJB4 DNPH1 DPP4 DPYS DSEL DST DUSP1 ECHS1 ECI2 EGR1 EHHADH EIF4A3 ELF3 ENAH ENOSF1 ENPP6 EPCAM EPHX2 ETNK2 FABP1 FAM151A FBP1 FHL1 FKBP5 FLRT3 FOS FOSB FRMD4B FTCD FTL FUOM FXYD2 G0S2 GALM GATM GDF15 GGACT GGT6 GLYAT GLYATL1 GOLGB1 GPC4 GPD1 GPR155 GPT GRHPR GRN GSTA1 GSTA2 GSTM3 GSTP1 H3-3B HAAO HADH HAGH HAO2 HBEGF HCFC1R1 HES1 HIF1A HLA-A HLA-B HLA-C HLA-DPA1 HLA-DQB1 HLA-DRA HLA-DRB1 HLA-DRB5 HLA-E HPD HS3ST1 HSBP1 HSD11B2 HSP90AA1 HSP90AB1 HSP90B1 HSPA1A HSPA1B HSPA5 HSPA6 HSPA8 HSPH1 ICAM1 IDNK IER2 IER3 IFI27 IFI6 IFITM3 IGFBP7 IL17RB IRF1 ITGB1 ITGB8 ITM2B ITM2C IVD JAK1 JPT1 JUN JUNB JUND KHK KIAA1191 KIF5B KLF10 KLF5 KLF6 KNG1 KRT18 KRT19 KRT8 LAMTOR5 LAPTM4A LDHD LEPROT LGALS1 LGALS3BP LMNA LRG1 LRRK2 MACC1 MAFF MAOA MAOB MAP1LC3B MAP7D3 MARCKS MCCD1 MCL1 MDK MGAM MGST1 MIF MIOX MMP7 MRO MRPL41 MSRA MT-ATP6 MT-ATP8 MT-CO2 MT-CO3 MT-CYB MT-ND1 MT-ND2 MT-ND3 MT-ND4 MT-ND4L MT-ND5 MT1E MT1F MT1G MT1H MT1M MT1X MT2A MYC MYL12B MYL6 NEU1 NFIC NFKBIA NFKBIZ NIPSNAP2 NKAIN4 NNMT NPC2 NPM1 NPNT NQO2 NR1D1 NRP1 NTN4 NUAK2 OXR1 P4HB PABPC1 PAH PALLD PAPPA PBLD PCK1 PCK2 PCP4 PCSK1N PDIA6 PDLIM1 PEBP1 PEPD PERP PFN1 PHLDA1 PHYH PIGR PIM3 PIPOX PKLR PKM PLAAT4 PLCB4 PLEKHA1 PLEKHH2 PLG PLK2 PMAIP1 PNISR PNN PNRC1 PPFIBP1 PPIB PPP1R15A PPP1R15B PROM1 PRPF38B PRRC2C PSAP PSMB8 PTMS PXMP2 QDPR QPRT RAB11FIP3 RAB13 RASSF6 RBBP6 RBM25 RBM3 RBP5 RBPMS RETREG1 RHOB RIDA RND3 RNF152 RPL23 RPL35A RPL37 RPL39 RPL41 RPLP0 RPLP2 RPS12 RPS19 RPS2 RPS21 RPS29 RPS4Y1 RPS5 RRAD RSRP1 S100A10 S100A11 S100A13 S100A6 SAT1 SAT2 SCIN SDC4 SDCBP SDHB SELENBP1 SEMA5A SERINC2 SERPINA1 SERPINA5 SERPINE2 SERPINH1 SEZ6L2 SF3B1 SFPQ SFRP1 SHMT1 SLC12A1 SLC13A1 SLC13A3 SLC16A9 SLC22A12 SLC22A6 SLC22A8 SLC23A3 SLC44A4 SLC6A13 SLC6A18 SLC6A19 SLC7A13 SMARCA5 SMIM24 SOCS3 SOD2 SORD SOSTDC1 SOX4 SOX9 SPARC SPINT2 SPON2 SPP1 STAT1 STMN1 SUCLG1 SUCNR1 SULT1A1 SUSD3 SYNE2 TACSTD2 TAF1D TAGLN2 TAOK1 TAPBP TCIM TENT5A TFPI2 TIMP1 TIPARP TKFC TLN2 TMEM174 TMEM176A TMEM176B TMEM213 TMEM52B TMSB10 TMSB4X TNFAIP2 TNFAIP3 TNFRSF12A TNFSF10 TPM1 TPM4 TPR TRA2B TRAM1 TSC22D1 TSPAN1 TST TUBA1A TUBA1B TUBA1C TUBB TUSC3 TXNIP UACA UBC UGCG UGT2A3 UGT3A1 UMOD UPB1 UPP2 USP2 VCAM1 VCAN VIM VMP1 VNN1 WFDC2 WSB1 YBX3 YTHDC1 YWHAZ ZFAND5 ZFP36 ZFP36L1

Column: DataSheet_6.xls-LOH-gene_id
Caption: Click here for additional data file
Genes (439): ABLIM1 ACSL4 ADAMTS1 ADGRF1 ADIRF AIF1L AKAP12 AKR1B1 AKR1C1 ALDH4A1 ALDH6A1 ALDOB ANXA1 ANXA2 ANXA3 APP AQP2 ARFGAP3 ARGLU1 ARHGAP29 ARID4B ARL4C ASAH1 ATF3 ATP1A1 ATP1B1 ATP5F1A ATP5F1B ATP5MC1 ATP5MC2 ATP5MC3 ATP5ME ATP5MG ATP5MJ ATP5MK ATP5PD ATP6V0B ATRX B2M BAZ2B BBOX1 BCAM BDP1 BEX3 BHLHE40 BICC1 BIRC3 BPTF BRD2 BTG1 BTG2 C12orf75 C1orf54 CADM1 CALB1 CAMK2N1 CAPG CAST CCDC198 CCL2 CCN1 CCN2 CCND1 CCNL1 CD151 CD24 CD2AP CD74 CDC42BPA CDKN1A CEBPD CFI CHCHD10 CITED2 CKB CLCNKB CLDN10 CLDN16 CLDN3 CLDN4 CLK1 CLU CMBL COA3 COBLL1 COL4A1 COMMD6 COPS9 COX4I1 COX5B COX6B1 COX6C COX7A2 COX7B COX7C COX8A COXFA4 CPE CPM CPVL CRABP1 CRYAB CSRP2 CTSB CTSD CTSH CXCL1 CXCL12 CXCL14 CXCL2 CXCL3 CYB5A CYC1 CYSTM1 DCDC2 DCXR DDX5 DECR1 DEFB1 DEPP1 DEPTOR DNAJB1 DNAJB4 DNAJC19 DPP4 DST DUSP1 DUSP6 DUSP9 ECI2 EFHD1 EFNA1 EGF EGR1 EIF1AY ELF3 EMP1 ENOSF1 EPB41L1 EPCAM EZR FABP3 FGL2 FIBIN FKBP5 FMC1 FNDC3B FOS FOSB FOXC1 FRG2C FTL FXYD4 FYB1 G0S2 GADD45A GADD45B GADD45G GCC2 GDF15 GNS GOLGA4 GOLM1 GOLM2 GPC3 GPC5 GPX1 GRN GSTA1 GSTA2 GSTM3 H1-2 H4C3 HES1 HIF1A HLA-A HLA-B HLA-C HLA-DMB HLA-DQB1 HLA-DRA HLA-DRB1 HLA-DRB5 HLA-E HMGN2 HNRNPDL HSD11B2 HSP90AA1 HSPA1A HSPA1B HSPH1 ID2 IER2 IER3 IFI27 IFI6 IFITM2 IFITM3 IFT74 IGFBP6 IRF1 ITGA2 ITGB1 ITGB6 ITGB8 ITM2B ITM2C IVNS1ABP JAK1 JUN JUNB JUND KCNIP4 KGD4 KLF10 KLF4 KLF6 KNG1 KRT19 LAMB1 LDHA LGALS1 LGALS3 LIMCH1 LIX1 LPL LRG1 LRRFIP1 LRRK2 LY6E MACC1 MAFF MAGI3 MCCD1 MET MICOS13 MIF MMP7 MNS1 MRPL36 MRPL41 MT-ATP6 MT-ATP8 MT-CO1 MT-CO2 MT-ND1 MT-ND2 MT-ND3 MT-ND4L MT1E MT1X MTURN MUC1 MYADM MYLIP N4BP2L2 NAA38 NAAA NCOA7 NDUFA1 NDUFA11 NDUFA13 NDUFA3 NDUFA6 NDUFAB1 NDUFB1 NDUFB11 NDUFB2 NDUFB3 NDUFB7 NDUFB9 NDUFC2 NDUFS2 NDUFS6 NELL1 NFIA NFKBIA NFKBIZ NICOL1 NNMT NPC2 NPNT NR2F2 NTN4 NUB1 PALM3 PAPPA2 PARD6B PARP4 PAX8 PCSK1N PHPT1 PIGR PKD2 PLAU PLCB1 PLEKHA1 PLEKHA4 PLEKHA5 PLEKHH2 PMAIP1 PMM1 PNISR PNRC1 POU3F3 PPFIBP1 PPP1R15A PPP1R9A PPP2R3A PROM1 PROX1 PRRC2C PRXL2A PSAP PTH1R PTPN13 PVALB PXMP2 RALBP1 RALYL RASD1 RBM25 RHOB RNF213 ROCK2 RPL21 RPL23A RPL41 RPS16 RPS26 RPS28 RPS3A RPS4X RPS4Y1 RRAD RRAGD RSRC2 RSRP1 S100A11 S100A13 S100A4 SAT1 SCIN SDC2 SDHB SDHD SELENOM SERPINA1 SERPINA4 SERPINA5 SETD2 SFPQ SFRP1 SIM1 SKAP2 SKIL SLC12A1 SLC16A12 SLC1A5 SLC22A2 SLC25A4 SLC25A5 SLC38A2 SLC3A1 SLC4A7 SLCO4C1 SLIRP SLPI SMARCA2 SNX29 SOCS3 SOD2 SOD3 SORT1 SOX4 SOX9 SPATS2L SPINT2 SPP1 SPTBN1 SRP9 SRSF11 SRSF7 SSR3 STAT1 STAT3 SUCLG1 SULT1A1 SYNE1 SYNE2 SYTL2 TACSTD2 TAGLN2 TAOK1 TCIM TESC TIMP1 TMA7 TMEM207 TMEM52B TMPRSS4 TMSB10 TMSB4X TNFRSF11B TNFRSF12A TNFSF10 TPM1 TPM4 TSC22D1 TSPAN1 TSPAN8 TUBB2A TUBB2B TUSC3 UACA UBC UCHL1 UGCG UMOD UPP1 UQCC5 UQCR10 UQCR11 UQCRFS1 UQCRQ USP2 UTRN VCAN VDAC2 VIM VMP1 VPS13C WFDC2 WSB1 YBX3 ZFAND5 ZFP36 ZFP36L1 ZFP36L2

Column: DataSheet_6.xls-DT-gene_id
Caption: Click here for additional data file
Genes (398): ABCA5 ABCB1 ACAT1 ACTN1 ACTN4 ADAMTS1 ADGRF1 ADIRF AIF1L ALDH6A1 ALDOB AMY2B ANKRD10 ANXA2 APLP2 APOE APP AQP2 AQP3 ARHGAP29 ARL4A ARL4C ARL6IP1 ASAH1 ASAP2 ATF3 ATP1A1 ATP5F1A ATP5MC2 ATP5MC3 ATP5ME ATP5MG ATP5PD ATP5PO ATP6V0D2 ATP6V1F B2M BACE2 BAZ2B BCAM BHMT2 BOLA3 BPTF BRD2 C12orf57 C12orf75 C6orf62 CA2 CADM1 CAMK2N1 CAPG CAPNS1 CASR CCDC181 CCL2 CCN1 CCNL1 CD151 CD24 CD2AP CD74 CD81 CD82 CDC42 CDH1 CDH16 CEBPD CETN2 CHD4 CIAO2B CITED2 CKB CLDN4 CLDN8 CLU COBLL1 COL18A1 COMMD6 COX17 COX4I1 COX5B COX6A1 COX6B1 COX6C COX7A1 COX7A2 COX7A2L COX7B COX7C COX8A CPEB4 CRABP1 CRIP2 CRYAB CRYL1 CTNNAL1 CTSD CTSH CXCL2 CXCL3 CYC1 CYCS CYS1 CYSTM1 DAB2 DBI DCDC2 DEFB1 DIO2 DNAJB1 DNAJC1 DNAJC3 DNASE1 DUSP1 DUSP6 DUSP9 DYNLL1 EEF2 EFEMP1 EFHD1 EFNA1 EGF EGR1 EIF1AY EIF5 EIF5B ELF3 EMC10 EMX1 EMX2 ENDOG ENO1 ENOSF1 ESRRG EZR FABP3 FDX1 FGL2 FIBIN FMC1 FOLR1 FOS FOSB FRMD3 FXYD2 FXYD4 G0S2 GAA GABRP GADD45B GATA3 GCC2 GDF15 GHITM GLTP GMNN GNG11 GOLGB1 GPRC5C GPX1 GSDME GSTM3 H4C3 HES1 HLA-A HLA-B HLA-C HLA-DRA HLA-DRB1 HLA-DRB5 HLA-E HMGCS2 HNRNPDL HPRT1 HSD11B2 HSP90AA1 HSPA1A HSPA1B ICA1 ID1 IDH2 IER2 IER3 IFI6 IFITM2 IFITM3 IRF1 ISOC1 ITGA2 ITGB1 ITGB6 ITM2B JAK1 JUN JUNB KCNJ15 KCTD12 KITLG KL KLF10 KLF6 KLHL3 KLK1 KNG1 KRT18 KRT19 KRT8 LAMB1 LGALS1 LGALS3 LGALS3BP LIMCH1 LITAF LRPAP1 LRRFIP1 MDH1 MECOM MEST METTL9 MFF MGLL MGP MGST1 MICOS13 MIF MIOX MMP24OS MMP7 MNS1 MRPL23 MRPL33 MRPL34 MRPL41 MRPS12 MT-ATP6 MT-ATP8 MT-CYB MT-ND1 MT-ND2 MT1G MT1H MT3 MTDH MTX2 MUC1 NAA38 NCOA7 NDRG1 NDUFA1 NDUFA13 NDUFA6 NDUFAB1 NDUFB1 NDUFB10 NDUFB2 NDUFB3 NDUFB6 NDUFB8 NDUFB9 NDUFS4 NDUFS7 NFIB NFKBIA NFKBIZ NOL8 NPC2 NUB1 NUCB1 NUCB2 PAM PAPPA2 PAWR PCSK1N PDIA6 PGAM2 PHPT1 PIGR PIK3R1 PLIN2 PLPP5 PNRC1 POP5 PPP1R15A PRAF2 PRDX3 PRRC2C PRSS23 PSAP PTGR1 PTP4A2 PVALB RAB11FIP2 RAB34 RAC1 RALBP1 RARRES2 RBIS RBM25 RBM39 RHOB RNF213 RNPC3 RPL12 RPL23A RPL41 RPS26 RPS28 RPS3A RPS4Y1 RSRC2 S100A11 S100A2 SAT1 SCIN SCN2A SCNN1B SCNN1G SDHB SDHD SERINC1 SERPINA5 SKAP2 SLC12A1 SLC12A3 SLC22A2 SLC25A29 SLC25A4 SLC25A5 SLC38A1 SLC3A1 SLC8A1 SLIRP SLPI SMIM14 SMIM24 SMIM5 SNX10 SOCS3 SORL1 SOX4 SOX9 SPATS2L SPEF2 SPRY1 SQLE STAT1 STC1 STOML2 SUCLG1 SUCNR1 SYTL2 TACC1 TACSTD2 TAGLN2 TAOK1 TAX1BP3 TBL1X TCEAL3 TIMP1 TMA7 TMEM141 TMEM178A TMEM50B TMEM52B TMSB10 TMSB4X TNFRSF11B TNFRSF12A TPM1 TPM4 TPT1 TRAM1 TRIM50 TRPM7 TSC22D1 TSPAN1 TUBB2A TUBB2B TXNL4A UACA UBC UBE2R2 UCHL1 UMOD UQCC5 UQCR11 UQCRFS1 UQCRQ USP2 UXS1 VCL VTCN1 WFDC2 XRCC5 YBX3 YWHAB ZFP36 ZFP36L1

Column: DataSheet_6.xls-PC-gene_id
Caption: Click here for additional data file
Genes (328): ABCA5 ABCB1 ABLIM1 ACTG1 ACTN4 ADGRF1 ADGRG1 ADIPOR1 ADM AFF1 AHI1 AKAP12 AKR1B1 ALAS1 ALDOB AMFR ANXA11 ANXA2 APP AQP2 AQP3 ARF5 ARG2 ASAH1 ATP6V1G3 ATRX BAG1 BDP1 BPTF BRD3 BTBD7 CA12 CA2 CACYBP CALB1 CAPNS1 CARHSP1 CCL2 CCN1 CCN2 CCNL1 CD151 CD164 CD24 CD2AP CD74 CD81 CD82 CDH16 CDKN1A CFI CFL1 CNGA1 COXFA4 CRIP2 CRYZ CSTB CTSB CTSD CXCL3 CYP51A1 DCUN1D1 DCXR DDIT4 DDX17 DDX3Y DEFB1 DNAJA1 DNAJB4 DST DUSP1 EEF2 EFNA1 EIF4G2 EIF5B EMP2 ENO1 EPS8L2 FAM120A FAM13A FGF12 FTL FUCA1 FXYD4 FXYD5 G3BP1 GADD45A GADD45B GAPDH GAREM1 GATA3 GNAS GNB2 GOLGA4 GPM6B GPR155 GPRC5A GRAMD2B GRN H1-0 H1-2 H2AC6 H2AC8 H2BC21 H2BC5 H4C3 H4C5 HDAC1 HDLBP HES1 HIF1A HLA-A HLA-B HLA-C HLA-DMA HLA-DPB1 HLA-DQB1 HLA-DRA HLA-DRB1 HLA-DRB5 HMGCS2 HMGN2 HOOK1 HOXB7 HS3ST1 HS6ST1 HSD11B2 HSP90AB1 HSPA1B HSPB1 HSPD1 HSPE1 HSPH1 ID1 IFI27 IFI6 IFIT2 IFIT3 IFITM2 IGFBP5 IL6ST IRF1 ITLN1 ITM2B JAK1 JPT1 JUN JUNB JUP KCNJ16 KCTD12 KDELR1 KHDRBS1 KIF5B KITLG KMT2A KMT2C KPNB1 KRT7 KRT8 LDHA LEPROT LGALS3BP LITAF LPIN2 LTF MAL MAL2 MIF MIOX MMP7 MNS1 MPC1 MRPS6 MT-ATP6 MT-ATP8 MT-ND4L MT-ND5 MT1F MT1G MT1X MT2A MTUS1 MUC1 MXRA5 MYL12A MYL12B MYL6 MYO6 NDUFA1 NFIB NFKBIA NR2F2 NTN4 NTS NUPR1 PAPPA PAX8 PCM1 PDK4 PDXDC1 PDZK1 PFKFB3 PFN1 PHACTR1 PHPT1 PKM PLEKHA1 PLEKHA2 PLEKHA5 PLSCR1 PNRC1 PPM1K PPP1CB PPP2R1A PPP2R3A PRDX1 PRKCI PROM1 PRRG4 PSAP PTBP3 PTGS1 PUM1 PVALB RASD1 RBBP8 RBM47 RBPMS RCAN1 RDH10 RFC1 RGS16 RGS2 RHCG RHOB RHOBTB3 RNF213 RNF24 RPL12 RPL21 RPL38 RPL41 RPS21 RPS3A RPS4Y1 RRAD RTN3 S100A1 S100A11 S100A2 S100A4 S100A6 SCCPDH SERINC2 SERPING1 SFPQ SKIL SLC16A4 SLC25A29 SLC38A1 SLC39A6 SLC44A1 SLC44A2 SLC5A3 SLC6A12 SLPI SMARCA2 SMC4 SNX29 SOCS1 SOCS3 SOD2 SPATS2L SPINT2 SPP1 SPTBN2 SRSF7 ST6GAL1 STAT1 STAT3 STC1 STIM2 SUCLG1 SVIP SYNE2 SYPL1 TACC1 TACSTD2 TAGLN2 TAOK1 TAX1BP3 TCEAL2 TCIM THSD7A TLE5 TM7SF3 TMA7 TMBIM1 TMEM178A TMEM192 TMEM52B TMSB10 TNFRSF12A TNFSF10 TOX TPM1 TRIM56 TSC22D1 TSPAN1 UBC UCHL1 UCP2 UGT3A1 USP53 VIM VMP1 WDR1 WFDC2 WNK1 XRCC5 YWHAZ YY1 ZBTB20 ZBTB38 ZFP36 ZFP36L1 ZNF638

Column: DataSheet_6.xls-IC-gene_id
Caption: Click here for additional data file
Genes (406): ABCB1 ABCC4 ADAMTS1 ADGRF1 ADGRF5 ADI1 ADIRF AKR1C1 ALDH6A1 ALDOB ANGPT1 ANKRD22 ANKRD26 ANP32A ANXA2 APOE APP AQP2 AQP3 AQP6 ARHGAP29 ARSL ASAH1 ATF3 ATP1A1 ATP5F1A ATP5F1B ATP5MC3 ATP5MG ATP5MJ ATP5MK ATP5PB ATP5PD ATP5PO ATP6AP2 ATP6V0B ATP6V1D ATP6V1G3 AZGP1 BAZ2B BCAP29 BHLHE40 BIRC3 BPTF BRD2 BSG BTG2 BTG3 CA12 CALB1 CALCA CAST CCAR1 CCDC198 CCL2 CCN1 CCN2 CCNL1 CD151 CD24 CD2AP CD74 CD82 CDC42BPA CDH16 CDKN1A CDKN2AIP CEBPD CITED2 CKB CLCNKB CLDN4 CLDN7 CLU COBLL1 COL9A2 COMMD6 COPS9 COX17 COX4I1 COX5A COX5B COX6A1 COX6B1 COX6C COX7A1 COX7A2 COX7A2L COX7B COX7C COX8A COXFA4 CPAMD8 CRIP2 CRYAB CRYL1 CTSD CTSH CXCL1 CXCL2 CXCL3 CYC1 CYSTM1 DCDC2 DCXR DDIT3 DDT DDX3Y DEFB1 DEPP1 DHRS7 DNAJB1 DNAJB4 DUSP1 DUSP6 ECI2 EDN1 EFNA1 EGR1 EHF EIF1AX EIF1AY EIF4G3 ELF3 ENOSF1 ERP27 ESRRG ETFB FGF7 FGL2 FMC1 FOLR1 FOS FOSB FTH1 FXYD2 FXYD4 FYB2 G0S2 GADD45A GADD45B GADD45G GATA3 GDF15 GPRC5A H1-2 H2BC5 H3-3B HADHB HES1 HIF1A HLA-A HLA-B HLA-C HLA-DMA HLA-DPA1 HLA-DPB1 HLA-DQB1 HLA-DRA HLA-DRB1 HLA-DRB5 HLA-E HSD11B2 HSP90AA1 HSPA1A HSPA1B HSPA5 HSPB1 ICAM1 ID1 ID2 IER2 IER3 IFI27 IFI6 IFIT3 IFITM2 IFITM3 IFNAR1 IGFBP5 IRF1 ITM2C IVNS1ABP JUN JUNB JUND KGD4 KLF10 KLF6 KLK1 KNG1 KRT19 KRT7 KRT8 LAMB1 LDHA LGALS3 LITAF LRRFIP1 LTF LUC7L3 MAFF MAL MBD4 MCCD1 MDH1 MGST2 MICOS10 MIOX MMP7 MNS1 MOCS2 MPC2 MRPL16 MRPL34 MRPL41 MT-ATP6 MT-ATP8 MT-CO3 MT-CYB MT-ND1 MT-ND2 MT-ND4L MT-ND5 MT1E MT1F MT1H MT1X MT2A MTURN MUC1 MYO6 NDUFA1 NDUFA13 NDUFA3 NDUFB1 NDUFB11 NDUFB3 NDUFB4 NDUFB6 NDUFB7 NDUFB9 NDUFS6 NELL1 NFIB NFKBIA NFKBIZ NR4A1 NUB1 NUDT4 NUPR2 PALM3 PAPPA PAX8 PFKFB3 PHLDA1 PHPT1 PIGR PIM3 PLAAT4 PLEKHA1 PLIN2 PLSCR1 PMAIP1 PNISR PNRC1 PPFIBP1 PPP1R15A PRDX3 PRDX6 PRRC2C PSCA PTBP3 PTGR1 PTP4A2 PTPN13 PVALB QPRT RASD1 RASL11A RBM25 RCAN1 RGCC RGS16 RHOB RNF213 RPL15 RPL18 RPL18A RPL21 RPL23A RPL37A RPL38 RPL39 RPL41 RPL7 RPL7A RPL9 RPLP1 RPS13 RPS14 RPS16 RPS18 RPS19 RPS2 RPS26 RPS27 RPS28 RPS29 RPS3 RPS3A RPS4X RPS4Y1 RSRP1 S100A1 S100A11 S100A2 S100A6 SAT1 SCCPDH SCGB2A1 SERPINA1 SERPINA5 SERPING1 SFRP1 SKIL SLC12A1 SLC12A3 SLC16A4 SLC25A29 SLC25A4 SLC25A5 SLC25A6 SLC26A4 SLC26A7 SLC38A1 SLC39A6 SLPI SMIM14 SMIM22 SMIM24 SOCS1 SOCS3 SOD2 SOX4 SOX9 SPARCL1 SPATS2L SPP1 SRARP SRP9 SRSF7 ST6GAL1 STAT1 STAT3 STC1 STIM2 SUCLG1 SYNE2 SYTL2 TACSTD2 TAOK1 TCEAL9 TCF25 TCIM THSD7A TIMM8B TIMP3 TMA7 TMEM106C TMEM233 TMEM52B TMSB10 TNFRSF11B TNFRSF12A TNFSF10 TPM4 TRIB1 TSC22D1 TSPAN1 TSPAN7 TSPAN8 TTR UACA UBC UCHL1 UCP2 UMOD UQCC5 UQCR10 UQCR11 UQCRB UQCRC2 UQCRFS1 UQCRQ VDAC1 VMP1 WFDC2 WNK1 WSB1 ZDHHC3 ZFAND5 ZFP36 ZFP36L1 ZFP36L2 ZMPSTE24
